Source: Rummagene, which extracts columns of genes from supplementary tables. Genes are given as human symbols even where the study used another organism, and not in the table's order.

Genes (5): CCL2 CCN2 COL1A1 IL6 TNF
Column: WJG-22-8026.nxml--Gene_name
Caption: previously described[29]. Gene expression was normalized to the expression of the endogenous control, ribosomal **1**  Primer and probe sequences used for real time qPCRIL-6MCP1TNFαRAGEalphaSMACOL1A1CTGF

Paper: PMC5028816
